Source: Rummagene, which extracts columns of genes from supplementary tables. Genes are given as human symbols even where the study used another organism, and not in the table's order.

Genes (26): A1CF ABCG2 ATXN2 BAZ1B GCKR HLF HNF4G IGF1R INHBB INHBC MAF NFAT5 NRXN2 PDZK1 PRKAG2 RREB1 SFMBT1 SLC16A9 SLC17A1 SLC22A11 SLC2A9 STC1 TMEM171 TRIM46 UBE2Q2 VEGFA
Column: DataSheet_1.pdf-0-Gene

Paper: PMC11246881
